Paper: PMC12536539
Gene lists read by software from the paper's tables and supplementary files (Rummagene). Names were converted to human gene symbols, whatever the organism studied; row order is not kept.

Column: 13020_2025_1215_MOESM2_ESM.docx-1-Abbreviation_of_antibody_name
Genes (7): MMP13 NDUFS6 NDUFA6 MYL3 GAPDH NDUFA5 COL2A1
